Paper: PMC7852185
Gene lists read by software from the paper's tables and supplementary files (Rummagene). Names were converted to human gene symbols, whatever the organism studied; row order is not kept.

Column: 13046_2021_Article_1852.nxml--Factor
Caption: Global APA within **3**  APA factors in cancerCIRPNUDT21PABPN1hnRNPCRBBP6CSTF2PCF11U1 snRNP
Genes (6): CIRBP CSTF2 NUDT21 PABPN1 PCF11 RBBP6
